Paper: PMC13568495
Gene lists read by software from the paper's tables and supplementary files (Rummagene). Names were converted to human gene symbols, whatever the organism studied; row order is not kept.

Column: pmed.1004802.s004.xlsx-S3_Table-Table_S3_Two-sample_MR_results_of_the_estimated_causal_effects_of_T2D_susceptibility_on_protein_levels_Protein_GWAS_were_obtained_from_deCODE
Genes (1656): A1BG A2M A2ML1 A4GALT A4GNT ABLIM3 ABO ACAA1 ACADM ACADSB ACADVL ACAN ACAP2 ACAT2 ACE ACOT13 ACP1 ACP5 ACP6 ACTN1 ACVRL1 ACY1 ACYP2 ADA2 ADAM22 ADAM23 ADAMTS13 ADAMTS15 ADAMTS5 ADAMTSL1 ADAMTSL2 ADGRE2 ADGRE5 ADGRF5 ADGRG1 ADH1A ADH1B ADH1C ADH4 ADH5 ADH6 ADH7 ADI1 ADIPOQ ADM2 ADPRS ADSS1 AFM AGER AGRN AGRP AGT AHSG AIF1 AIF1L AK1 AKR1A1 AKR1B1 AKR1C3 AKR1C4 AKR7A2 AKR7A3 ALAD ALB ALCAM ALDH1A1 ALDH2 ALDH3A1 ALDH3B1 ALDOA ALDOB ALDOC ALKBH3 ALPG AMBP AMIGO2 AMY1A AMY2A AMY2B ANG ANGPT1 ANGPT2 ANGPTL1 ANGPTL3 ANGPTL4 ANKRD27 ANTXR2 ANXA1 ANXA11 ANXA2 ANXA4 ANXA5 ANXA7 AOC1 AOC2 AP1G2 AP2A2 APCS APLP1 APLP2 APMAP APOA1 APOA4 APOA5 APOB APOBEC3G APOC1 APOC3 APOE APOF APOH APOL1 APOL3 APOM APP APRT ARB2A ARF4 ARFIP1 ARG1 ARHGAP25 ARHGAP45 ARHGEF25 ARL3 ARRB1 ARSA ARSB ARSK ART3 ART4 ASAH2 ASF1A ASGR1 ASIP ASL ASPH ASPN ASRGL1 ATF6 ATF6B ATP1B2 ATRN ATXN3 AZGP1 B3GALT6 B3GLCT B3GNT2 B3GNT8 B4GALT1 B4GALT2 B4GALT6 B4GALT7 BAG1 BCAM BCAN BCAT2 BCHE BDH2 BDNF BGN BID BIN1 BLVRA BLVRB BMP10 BMP7 BMPER BOC BPHL BPI BPIFA2 BPIFB1 BPNT1 BPNT2 BRSK2 BST1 BTC BTD BTN3A3 BTNL8 BTNL9 C1GALT1C1 C1QC C1QL1 C1QTNF3 C1QTNF5 C1QTNF9 C1R C1RL C1S C1orf198 C1orf56 C2 C3 C4BPA C5 C6 C7 C8G C9 CA1 CA10 CA11 CA13 CA3 CA6 CA8 CACNA2D3 CACYBP CADM1 CADM3 CALCB CAMP CAPG CAPN2 CARD19 CASP3 CASS4 CAT CBL CBLIF CBLN1 CBLN4 CBR1 CBR3 CCDC126 CCDC134 CCDC80 CCL11 CCL14 CCL15 CCL16 CCL17 CCL18 CCL21 CCL22 CCL23 CCL25 CCL28 CCL3 CCL3L1 CCL4L1 CCL5 CCL7 CCL8 CCM2 CCN4 CCN5 CCNH CCS CCT5 CD109 CD14 CD160 CD177 CD200 CD200R1 CD209 CD244 CD248 CD274 CD300A CD300C CD33 CD36 CD4 CD40LG CD46 CD48 CD55 CD58 CD59 CD5L CD68 CD7 CD72 CD86 CD8A CD93 CDCP1 CDH17 CDH5 CDHR5 CDKN1B CDNF CDON CEACAM8 CEL CELA2A CETN3 CFB CFD CFH CFHR1 CFHR2 CFHR3 CFHR4 CFHR5 CFI CFL2 CFP CHAD CHGA CHGB CHI3L1 CHI3L2 CHIT1 CHKB CHL1 CHMP2A CHRD CHRDL1 CHRDL2 CHST11 CHST12 CHST15 CHST4 CHST9 CILP2 CINP CKMT1A CLEC11A CLEC12A CLEC1B CLEC4C CLIC5 CLINT1 CLMP CLN5 CLPS CLSTN1 CLSTN2 CMBL CMPK1 CNDP1 CNN1 CNP CNPY3 CNRIP1 CNTFR CNTN1 CNTN2 CNTN4 CNTN5 CNTNAP2 COCH COL10A1 COL11A2 COL15A1 COL18A1 COL1A1 COL2A1 COL3A1 COL6A1 COL6A2 COL6A3 COL9A1 COLEC11 COLEC12 COLGALT1 COMP CP CPA4 CPB1 CPB2 CPLX1 CPLX2 CPM CPN2 CPNE1 CPOX CPQ CPXM1 CPZ CR1 CR2 CRABP2 CRADD CRAT CREB3L4 CREG1 CRELD1 CRHBP CRISP2 CRISPLD2 CRKL CRLF1 CRNN CROT CRP CRTAC1 CRTAM CRYBB1 CRYGD CRYZ CSF1R CSF2RB CSGALNACT2 CSNK2B CSRP1 CST1 CST2 CST3 CST4 CST5 CST6 CST7 CTRB1 CTRB2 CTSB CTSD CTSE CTSF CTSH CTSO CTSS CTSV CTSZ CX3CL1 CXCL1 CXCL10 CXCL11 CXCL12 CXCL13 CXCL16 CXCL5 CXCL6 CXCL8 CYB5A CYB5D2 CYB5R2 CYRIB CYTL1 DAPK2 DAPP1 DARS1 DARS2 DBI DBNL DCLK1 DCTD DCTPP1 DCXR DDOST DDT DDX19A DDX19B DECR1 DECR2 DEFA5 DEFB1 DEFB104A DEFB4A DHX58 DKK1 DKK3 DLD DLG3 DLK1 DLK2 DLL1 DLL4 DNAJB1 DNAJB11 DNAJB12 DNAJB14 DNAJB4 DNAJB6 DNAJB9 DNAJC10 DNAJC17 DNER DNPH1 DOK2 DPEP1 DPEP2 DPP7 DPT DPY30 DSC2 DSCAM DSG2 DTD1 DTD2 DTYMK DUT DYNLL2 EBI3 ECH1 ECHS1 ECI1 ECI2 ECM1 EDA EDA2R EDAR EDIL3 EFEMP1 EFNA3 EFNA4 EFNA5 EFNB2 EGF EGFL6 EGFLAM EGFR EGLN1 EIF1AD ELANE ELMO1 EMILIN3 ENDOU ENG ENGASE ENO1 ENO2 ENO3 ENPEP ENPP2 ENPP5 ENPP6 ENPP7 ENTPD1 ENTPD5 ENTPD6 EPB41 EPHA1 EPHA10 EPHA2 EPHA4 EPHA5 EPHB1 EPHB2 EPHB4 EPO ERAP1 ERAP2 ERBB3 ERO1B ESAM ESD ESM1 ESS2 ETFA EVA1C EVL F10 F11 F13B F2 F5 F7 F8 F9 FABP1 FABP2 FAH FAHD1 FAIM FAM151A FAM171A1 FAM171B FAM177A1 FAM20A FAM20B FAM234B FAM3B FAM3D FAP FAS FASN FBLN1 FBLN5 FBP1 FBP2 FCER2 FCGR2A FCGR2B FCGR3A FCGR3B FCMR FCN1 FCN2 FCN3 FCRL1 FCRL3 FCRL4 FCRL6 FCRLB FER FETUB FGF23 FGFBP1 FGFBP3 FGFR1 FGFR3 FGG FGL1 FGR FH FHIT FIS1 FJX1 FKBP14 FKBP1B FKBP2 FKBP4 FLII FLRT2 FLRT3 FLT1 FLT4 FMOD FN1 FOLR2 FOLR3 FOXO3 FRZB FSTL1 FSTL3 FSTL4 FTCD FTL FUT3 FUT5 FUT8 G6PD GAA GALNT10 GALNT13 GALNT16 GALP GAS1 GAS6 GATM GBP1 GC GCA GCKR GCLM GDF15 GFER GFRA1 GFRA2 GFRAL GFUS GGH GGPS1 GHR GHRL GKN2 GLA GLB1 GLCE GLIPR2 GLO1 GLRX GLRX2 GLRX3 GLTPD2 GM2A GMFG GMPR GMPR2 GNGT2 GNLY GNMT GNPDA1 GNPTG GOLM1 GP1BA GP5 GP6 GPC1 GPC5 GPCPD1 GPD1 GPNMB GPX7 GRAMD1C GRAP GRAP2 GRB10 GREM1 GREM2 GRHPR GRN GSN GSR GSS GSTA1 GSTM1 GSTM3 GSTM4 GSTO1 GSTP1 GSTT1 GSTT2B GSTZ1 GUK1 GUSB GXYLT1 GZMA GZMB GZMK GZMM H6PD HADH HAGH HAMP HAPLN1 HAPLN4 HAVCR1 HAVCR2 HBQ1 HBZ HDGF HDGFL3 HDHD2 HDHD3 HEBP1 HEXB HEXIM1 HEXIM2 HGD HGFAC HHIP HIBCH HJV HK2 HLA-DQA2 HMG20B HMOX1 HNRNPAB HOMER2 HP HPCAL1 HPGDS HRG HS6ST1 HS6ST3 HSD17B14 HSP90B1 HSPA13 HSPA1A HSPA1B HSPA1L HSPB1 HSPE1 HSPG2 HTATIP2 HTN3 HTRA1 HYAL1 IBSP ICAM1 ICAM4 ICAM5 ICOSLG IDH1 IDI1 IDI2 IDS IDUA IFI16 IFIT3 IFNAR1 IFNGR1 IFNLR1 IGBP1 IGDCC4 IGF1R IGF2R IGFALS IGFBP1 IGFBP2 IGFBP3 IGFBP4 IGFBP5 IGFBP7 IGFLR1 IGLL1 IGLON5 IGSF3 IGSF8 IHH IL10RB IL11RA IL12B IL12RB1 IL13RA1 IL15RA IL16 IL17B IL17RA IL17RD IL18BP IL18R1 IL18RAP IL1R1 IL1R2 IL1RAP IL1RN IL20RA IL22 IL22RA2 IL27RA IL2RA IL2RB IL33R IL36R IL5RA IL6R IL6ST INHBB INHBC INPP5B INSL5 INSR IRAG1 IRAK4 IRF3 ISG15 ISLR2 ISOC1 ITGA2 ITIH1 ITIH2 ITIH3 ITIH4 ITIH5 ITLN1 ITPA ITPKA IVD JAG1 JUND KCNAB2 KDR KIAA1549L KIR2DL2 KIR2DL3 KIR2DL4 KIR2DL5A KIR2DS2 KIR3DS1 KIRREL2 KL KLB KLC1 KLK10 KLK11 KLK12 KLK13 KLK14 KLK3 KLK7 KLK8 KLKB1 KLRB1 KNG1 KPNA6 KREMEN1 KRT1 KRT20 KRT5 KYAT3 KYNU LAG3 LAMC2 LANCL1 LAP3 LARGE1 LAYN LBP LCN1 LCN2 LCP1 LCT LDHA LDHB LDLRAP1 LEAP2 LECT2 LEFTY2 LEP LEPR LGALS2 LGALS3 LGALS3BP LGALS4 LGALS8 LGALS9 LGALSL LGMN LGR4 LHB LIFR LILRA2 LILRA3 LILRA4 LILRA5 LILRA6 LILRB1 LILRB2 LILRB3 LILRB5 LINGO1 LIPN LMAN2 LMAN2L LOXL3 LPO LRIG1 LRIG3 LRP10 LRP11 LRP12 LRP4 LRP8 LRPAP1 LRRC15 LRRC32 LRRC4B LRRTM4 LSAMP LTBP4 LTF LUM LY75 LY9 LYPD3 LYPLAL1 LYVE1 LYZ LZIC MAD1L1 MAGI2 MAN1A2 MAN1C1 MAN2B2 MANBA MANEA MANF MANSC1 MANSC4 MAP1LC3A MAPK12 MAPK13 MAPK3 MAPK8 MAPK9 MAPKAPK2 MAPRE1 MAPRE2 MARK3 MASP1 MATN2 MATN3 MATN4 MAX MBL2 MCEE MCEMP1 MCF2L MCTS1 MDGA1 MDGA2 MDK MET METAP1 METTL24 MFAP2 MFAP4 MFGE8 MGAT1 MGAT2 MGAT4B MGP MIA MICA MICB MIF MINPP1 MMAB MMP1 MMP10 MMP12 MMP13 MMP19 MMP2 MMP7 MMP8 MMP9 MOB1A MPG MPIG6B MPO MPPED2 MPST MRC1 MRC2 MRE11 MSMB MSMP MSR1 MST1 MTHFD1 MTHFD2 MTHFS MTHFSD MTRF1L MUC16 MVD MX1 MXRA7 MXRA8 MYBPC1 MYDGF MYG1 MYOC MYOM2 MYORG MYZAP MZB1 NAAA NADK NAGK NAGLU NAGPA NANS NAPG NAXE NBL1 NCAM1 NCAM2 NCAN NCF1 NCR1 NCR3 NDE1 NDRG3 NDST1 NECTIN4 NEGR1 NEK7 NELL1 NEO1 NETO1 NEU1 NFASC NHEJ1 NID1 NID2 NIT2 NLGN1 NLGN4X NMB NME2 NME4 NMRAL1 NMRK1 NMT2 NNMT NOG NOTCH1 NOTCH3 NOTUM NPDC1 NPL NPNT NPPA NPPB NPTX1 NPTX2 NPTXR NPW NQO1 NQO2 NRCAM NRP1 NRP2 NSF NT5C NT5C2 NT5C3A NT5C3B NT5DC3 NT5E NT5M NTF3 NTM NTN1 NTN4 NTNG1 NTRK2 NTRK3 NTS NUCB1 NUDCD3 NUDT1 NUDT12 NUDT2 NUDT5 NUDT9 OAF OBP2B OGN OLFM1 OLFM2 OLFML3 OMG OPHN1 OSMR OTC OVCA2 OXT P4HB PAICS PAM PARK7 PATE4 PCBD1 PCBD2 PCDH10 PCDH9 PCNP PCOLCE PCOLCE2 PCSK1 PCSK1N PCSK2 PCSK7 PCSK9 PCYOX1 PDCD1LG2 PDCD5 PDCD6 PDCD6IP PDE4A PDE5A PDGFD PDGFRA PDGFRB PDGFRL PDHX PDIA5 PDLIM1 PDLIM4 PDXK PEAR1 PEBP1 PECR PENK PET117 PF4 PF4V1 PFKM PGLS PGLYRP1 PGLYRP2 PGLYRP3 PGM1 PGM2 PGP PGRMC1 PHEX PHPT1 PI3 PIANP PIGR PILRA PIN4 PIP PIR PKDCC PKLR PKP2 PLA2G12B PLA2G2A PLA2G7 PLA2R1 PLAAT2 PLAT PLAU PLAUR PLCG1 PLCG2 PLD3 PLEK PLEKHA1 PLEKHA7 PLG PLOD2 PLOD3 PLTP PLXNA1 PLXNA4 PLXNB2 PLXNC1 PLXND1 PMEL PMM2 PMVK PNKP PNLIP PNLIPRP1 PNLIPRP2 PNP POFUT1 POFUT3 POGLUT1 POGLUT3 POLI POLM POMC POR POSTN PPA1 PPA2 PPCS PPIC PPID PPIE PPIH PPIL1 PPP1R14A PPP1R1A PPT1 PRCP PRDX1 PREP PRG2 PRG3 PRKCA PRKCSH PROC PROK2 PROS1 PRSS2 PRSS22 PRSS27 PRSS3 PRSS57 PRSS8 PRTN3 PRXL2A PSAP PSAPL1 PSAT1 PSG3 PSG4 PSG5 PSG7 PSG9 PSMB1 PSMB4 PSMD9 PSME1 PSME2 PTEN PTGDS PTGES2 PTGFRN PTGR1 PTGR3 PTHLH PTK7 PTN PTP4A2 PTPN7 PTPN9 PTPRJ PTPRS PTPRU PXDN PYGL PZP QPCT QPCTL QSOX2 RAB1A RAB21 RAB22A RAB31 RAB6B RAD1 RAD23B RALB RARRES1 RARRES2 RBM3 RBP1 RBP4 RBP5 RBP7 RCAN1 RCN1 RECQL REG1A REG1B REG3A REG3G REG4 RELT REN RET RETN RFESD RFK RGMA RGMB RGS18 RHOC RIDA RIGI RIPK2 RMDN1 RNASE1 RNASE2 RNASE3 RNASE4 RNASE6 RNASET2 RNPEP ROBO1 ROR1 ROR2 RPE RPIA RPL12 RPS6KA1 RRAS2 RRM1 RRM2B RSPO1 RSPO3 RSPO4 RTN4IP1 RTN4R RTP4 S100A12 S100A14 S100A16 S100A2 S100A4 S100A6 S100A7 SAA1 SAA2 SAA4 SAR1A SARS2 SAT2 SBDS SCARA5 SCARF1 SCARF2 SCG3 SCGB3A1 SCO2 SCUBE1 SCUBE3 SDCBP SDF2 SDF2L1 SDSL SECTM1 SELE SELENOW SELL SELP SELPLG SEMA3C SEMA3E SEMA3G SEMA4A SEMA4C SEMA5A SEMA6A SEMA6B SEMA7A SEPSECS SERPINA1 SERPINA10 SERPINA11 SERPINA12 SERPINA3 SERPINA4 SERPINA5 SERPINA7 SERPINA9 SERPINB1 SERPINB13 SERPINB4 SERPINB5 SERPINB8 SERPINC1 SERPIND1 SERPINE1 SERPINE2 SERPINF1 SERPINF2 SERPING1 SERPINH1 SEZ6L SF3B4 SFRP1 SFRP4 SFTPB SFTPD SGK3 SH2D1A SH3BGRL2 SH3BP2 SH3GLB2 SHANK3 SHBG SHH SHMT1 SIAE SIGLEC1 SIGLEC12 SIGLEC14 SIGLEC5 SIGLEC6 SIGLEC7 SIGLEC9 SIRPA SIRPB1 SIRPG SLAMF6 SLAMF7 SLITRK1 SLITRK3 SLITRK4 SLITRK5 SLITRK6 SLPI SMAD1 SMAP1 SMOC1 SMOC2 SMPD1 SMPDL3A SNAP29 SNPH SNUPN SNX1 SNX8 SOD3 SORCS1 SORD SPARC SPARCL1 SPATA20 SPHK1 SPINK1 SPINK2 SPINK4 SPINK6 SPINK7 SPINK9 SPINT1 SPINT2 SPINT3 SPOCK2 SPOCK3 SPON1 SPON2 SPP1 SRA1 SRGN SRI SRL ST3GAL1 ST3GAL6 ST6GALNAC6 ST8SIA6 STAMBP STAMBPL1 STARD5 STAT1 STAT3 STAT6 STIM1 STUB1 STX4 STX7 STX8 SULT1A3 SUMO3 SVEP1 SWAP70 SYK SYTL4 TAC1 TACO1 TAFA5 TAGLN TAGLN2 TALDO1 TAPBP TAPBPL TAX1BP3 TBC1D5 TBCB TBCE TCEA2 TCL1A TCN1 TCN2 TEC TEK TEPSIN TES TESC TF TFF1 TFF2 TFF3 TFPI TFPI2 TGFBI TGFBR3 TGM2 TGM3 TGM4 THBS2 THBS3 THBS4 THG1L THPO THSD1 THYN1 TIE1 TIGIT TIMD4 TIMP1 TIMP2 TIMP3 TIMP4 TINAGL1 TIRAP TLE5 TLL1 TLR1 TLR2 TLR3 TMEM132A TMEM132B TMEM132C TMEM132D TMEM190 TMEM9 TMPO TNC TNFAIP3 TNFAIP6 TNFAIP8 TNFRSF11B TNFRSF17 TNFRSF19 TNFRSF1A TNFRSF1B TNFRSF21 TNFSF12 TNFSF13B TNFSF14 TNFSF15 TNFSF8 TNR TNXB TP53I3 TPI1 TPM4 TPP1 TPSAB1 TPSB2 TPST1 TPST2 TREM1 TREM2 TREML1 TREML2 TRIL TRIM3 TRIP10 TSG101 TSSC4 TSTD1 TTL TWSG1 TXNDC15 TXNDC5 TXNL4B TYRO3 UAP1 UBASH3B UBE2F UBLCP1 UBXN2B UCMA UGDH UGP2 UGT1A6 ULK3 UNC45A UNC5B UNC5C UNC5D UPP1 UROD UROS USP15 USP8 UST UXS1 VARS1 VASN VAT1 VAV1 VEGFA VEGFC VEGFD VIM VIT VNN2 VOPP1 VPS26A VSIR VTA1 VTN VWA1 VWA2 VWC2 VWF WARS1 WFDC1 WFDC2 WFDC5 WFIKKN1 WFIKKN2 WIF1 WWOX XCL2 XG XPNPEP1 XRCC4 XXYLT1 YARS1 YWHAB ZFAND1 ZG16 ZG16B ZYX

Column: pmed.1004802.s008.xlsx-S7_Table-Table_S7_Steiger_test_results_for_the_relevant_MR_results_as_reported_by_the_TwoSampleMR_package; pmed.1004802.s008.xlsx-S7_Table-Unnamed_1; pmed.1004802.s012.xlsx-S11_Table-Unnamed_2
Genes (5): AGRN CTSD GNPTG INHBC LPO

Column: pmed.1004802.s009.xlsx-S8_Table-Table_S8_Two-sample_MR_results_of_the_71_proteins_influenced_by_T2D_susceptibility_on_four_kidney_phenotypes_Protein_GWAS_were_obtained_from_deCODE
Genes (71): ADA2 ADAMTSL2 ADH1A ADH1C AFM AGRN AKR1C4 AKR7A3 ATRN BTD CCDC126 CDCP1 CFHR1 CHAD COL6A1 CPM CRELD1 CTSD CTSO CTSZ DNAJB9 FAS FBP1 FTCD GDF15 GNPTG GSN HAVCR1 IGFBP4 IGFBP7 IL18R1 INHBC KLB KREMEN1 LAG3 LAMC2 LGALS3BP LINGO1 LPO MMP12 MRC2 NFASC PCBD1 PIGR PLAT PLTP PLXNA1 PLXNB2 PLXNC1 POR PRCP PSAT1 PTK7 PTPRU RBP5 REN RIDA RTN4R SEMA6A SEMA7A SERPINA10 SHBG SIGLEC7 SLAMF7 SORD TFPI TGFBR3 THBS2 TLL1 TPST1 WFIKKN2

Column: pmed.1004802.s014.xlsx-S13_Table-Table_S13_Genes_for_which_the_deCODE_INHBC_instrument_rs12423654_is_an_eQTL_for_obtained_from_the_GTEx_portal
Genes (10): ARHGAP9 ARHGEF25 ATP23 CYP27B1 EEF1AKMT3 GLI1 INHBC KIF5A R3HDM2 TSFM
